Paper: PMC4951018
Source: Rummagene, which extracts columns of genes from supplementary tables. Genes are given as human symbols even where the study used another organism, and not in the table's order.

Column: pone.0159329.s002.docx-0-Gene
Caption: (mouse homolog Gbp3), GBP5 (mouse homolog Gbp5), and GBP7 (mouse homolog Gbp7) (Fig 2B, **S2 Table**)  Top 100 up-regulated genes (control vs. LPS, t-test, adjusted p-value <0.05, Benjamini-Hochberg).Values represent mean expression (log2).(DOCX)  Click here for additional data file
Genes (46): IFIT1 RTP4 DHX58 CXCL10 ETV7 IFI44L IL6 PLEKHA4 HERC6 IFIT3 IL36G BATF2 CSF3 IL27 IFI44 GBP4 USP18 ACOD1 BCL2L14 SERPINB7 HELZ2 IDO1 IL19 IL15RA CCL19 CCL3L1 IL10 HESX1 IFIT2 NEXN CXCL11 PDGFRL CCL4L1 CKB CCL4L2 RANBP3L ISG15 CSF2 IFNB1 TMEM171 CCL3L3 IFIT1B ZBP1 SSTR2 HERC5 ISG20

Column: pone.0159329.s002.docx-0-Gene_1
Genes (47): IL1B RIGI ZBTB32 TNF ADORA2A SLC38A5 EPSTI1 XAF1 DNAAF1 CCL3 IL12B HHLA2 OAS3 SAMD9 EXT1 HSH2D IFI35 MX1 IGF2BP3 TMEM229B OAS2 KLK10 SPINK7 IL12A IL23A CFAP161 MX2 DPP4 NT5C3A GBP7 CCL4 IRF7 GBP5 IFIH1 PML SLAMF1 NYAP1 CYP7B1 ZNF618 KCTD14 PNPT1 GCKR TSLP CFB ANKRD1 IL2RA TNFSF10

Column: pone.0159329.s004.xlsx-Cluster_2_670_2-5-14_txt-Unnamed_13
Caption: Expression values of all upregulated genes. (control vs. LPS, t-test, adjusted p-value <0.05, Benjamini-Hochberg).Values represent mean expression (log2).(XLSX)  Click here for additional data file
Genes (595): DDX60L ISG20 PSMB9 GCH1 DCUN1D3 EBI3 ZDHHC9 TLE4 PVR CIMAP1B GBP5 ANKRD1 CD69 IL6 C4A IL10RA WTAP SHFL CDKL5 SEC24D ZNF277 NOD2 AIDA GCNT4 DENND3 IFIT5 EHD1 NEGR1 MUC17 PRKD2 IFITM1 AGTR1 TJP2 CDKN2A CXCL13 MOB3C UPB1 STAT5B GJB2 DYRK3 SOCS1 IFIT2 HESX1 PERM1 SAV1 TNIP1 TPBG TRIM21 PRPF3 PTGIR SLC38A5 PARP10 GPD2 BAALC CFAP161 MED25 GBP1 PSMA4 TSLP BCL2L13 RFTN1 ROR1 DHX58 MFSD2A ABAT RCSD1 IL1RN CSF2 MCOLN2 OAS3 CNP CYP7B1 ADAMDEC1 EXOC3L4 INSIG1 CFB BST2 CD40 OAS1 SERPINB1 PML SH3GL2 IRF2 TMEM63B MRC2 TLDC2 CD82 SNAI2 HES4 SAMSN1 DENND5A LAMP3 SLC7A5 SOD2 CLIC2 CCL4L1 CALHM6 NUB1 IL19 PELI1 EIF2AK2 SLC25A37 TJP1 ICAM1 CD80 LSS DOCK4 HLA-F GPR84 GSDMD RNF213 HERC5 SRGAP1 APOBEC3F PSTPIP2 CNIH3 URGCP ZNFX1 RNF144B RRBP1 TNFSF10 HIVEP2 NEDD4 HHLA2 CCL20 CR1L BLZF1 PDSS1 APOL1 N4BP1 PSMA3 ZNF670 ABCA6 SP140L HSF4 NDP IFITM3 STIMATE NIBAN1 TNFAIP6 CTRL RBM17 ZBTB42 CXCL1 SSTR2 XAF1 CASP10 IL15RA PPA1 IL23A BMAL2 ABTB2 IFT56 MX1 PSMB8 IQGAP2 RHOU MEFV TRANK1 NLRP3 IL10 DLL4 TXN SLC31A2 CGAS XIRP1 SPAG1 KANK1 NFKBIA BCL2L14 CASP1 PLEKHN1 MAP1LC3A PDGFRL UNC93B1 RHOC TCF7L1 DSEL NAGK NAPA RTCB EXT1 RIGI CCL15 GCKR PHF11 DGKH TRAFD1 IFI16 MYO7B ADORA2A MFN1 TNF ACOD1 SERPINB9 USP18 UBE3A SQOR TLR3 MNDA TNIP3 B3GNT7 CCL19 SAMD9L SLFN12 EHD3 GMPR CASP7 RAPGEF2 EHF APOL2 FST NEMP1 SAMHD1 PLSCR1 SLC2A6 MASTL CMTR1 TAP2 SLC25A28 CASP5 HSPA5 CLEC2D ADAR SAMTOR CXCL10 TREX1 JUP TASL NOCT HERC6 PPM1K SCN8A CMPK2 PLEKHF2 SPINK7 EAF2 THOP1 ULK2 NBN NIPA1 LMO2 SP110 FAS BMPR2 RSAD2 CCDC50 RANBP3L MAX UBE2L6 MICU3 HAPLN3 SLC41A2 CD38 NEXN CLCF1 UBE2Z TCF4 ETV7 COL5A3 MUSTN1 ETV3L EPSTI1 HSH2D TSPYL6 PTX3 SYNE3 SLC39A8 CKB WARS1 VIM PRSS23 C5orf15 RPS6KC1 MAP4K4 CARMIL3 CASZ1 NFKBIE MMAA C1orf21 FAP CD274 PNPT1 CFAP45 SLCO5A1 RCN1 PCID2 MRPS24 TAP1 SMARCA5 HDX PTGS2 RHCG IL36G ZNF496 IFNB1 IL27 PLK3 OASL ILDR1 FZD1 IFI6 NFKB1 IFIT1B REC8 RFFL GBP2 CDKN2B SEMA3A SLAMF1 IFIT1 STAP2 SORD NPAS2 NUP160 NFKB2 RELA IFI44L IFITM2 PGM3 CFLAR TENT5A TMEM229B MAML2 NLRC5 NECTIN2 KIAA0040 ATF5 PERP MRPL17 TMEM171 MX2 SP140 RIN2 AGRN BATF2 BAZ2A BCL2A1 ADPRS SIAH2 EIF1B DNAAF1 CAV2 IFI35 RUBCN TBC1D9 CACNA1A STAT4 HDIP1 SLC39A14 BMP1 C4orf33 DUOX1 TM2D3 APOL6 RIPK2 CCNA1 IRF7 IFIH1 MYO1G PTGER2 STAT5A STAT1 KLF5 DTX3L STOML1 NFKBIZ ABCC1 CASP8 GCA TMEM106A MARCKS ARL5B BAHCC1 HSPBAP1 CEBPD PM20D2 TFEC APOL3 TDRD7 TRAF1 JAK2 NYAP1 SRC GRAMD1A CPEB2 HELZ2 DUOX2 CCR7 ARHGEF11 UBXN2A TTC39A GRAMD2B TRIM26 GNB4 TNK2 MOV10 ANKFY1 RUSC1 SOCS2 NTN1 LAP3 NAV2 CXCL11 LYRM1 STX17 NECTIN3 CA13 NPHS1 OPTN SLCO3A1 IL18 IFI44 F3 PIM2 RBCK1 AP1S3 PRKCE DRAP1 NOD1 GBP4 SERPINB7 DAPP1 DESI1 GABBR1 GPR180 TLNRD1 NT5C3A PLAGL1 C8orf48 RTP4 CCL3 TRIM22 OGFR LYRM4 SEMA4D TMEM123 YEATS2 EPB41L5 PLEKHA4 BRCA2 ZBTB32 PPP3CC ADA ZBP1 MTHFD2L PSME2 IL12A EDN1 CPNE8 KCTD14 CX3CL1 TMEM62 ZNF107 F8A1 TRIP10 CASP4 PANX1 SERPINE1 NFIX HEG1 IL15 SH2D3A MAMLD1 GPR132 HECW2 TICAM1 FBXL8 ISG15 IDO1 FJX1 NINJ1 XRN1 DUSP5 FMNL3 PAMR1 SAMD9 TAGAP PI4K2B PIGV SYTL4 MEF2C SIGLEC1 IFIT3 GBP7 CKAP4 IL1R1 NMI RAB24 IL12B C3orf52 MIA3 TSPAN33 KCNA3 TUT1 IL2RA AIM2 GTPBP1 DCP1A FMR1 TYMP TTC38 PLCB4 ZC3HAV1 PARP9 LAG3 LIF BBC3 HSPA12A MMP7 RNF19B CD47 IRAK2 PSMA6 CEP350 TNFAIP3 PARP11 PMAIP1 STAT2 BAZ1A TRIM5 STAP1 IGF2BP3 MYD88 DPP4 TOR1B UXS1 CCL3L3 PATL2 CCSER2 TNFSF13B NCOA7 NKX3-1 UBA7 GZMB OGFRL1 BMP2 SMCO4 TAPBP RBM43 F8A2 USP42 CCL4 CEP135 KLK10 TRADD MRGPRX3 NEURL3 ARRDC3 PNRC1 ZC3H12A DYNLT1 TNFAIP8 EREG TRIM56 FBXO6 ITIH4 FAM8A1 NADK ARHGAP23 BARD1 SMTNL1 LYSMD2 DDX60 SPHK1 SLC12A7 ELOVL7 C1GALT1 DNPEP ZNF618 PARP14 HELLS CD44 IRF9 TNFAIP2 CSF3 SLC1A2 RAB12 IL1A SYTL3 LIMK2 SCG3 AXL GCSAM OAS2 PARP12 IL1B CXCL8 SP100 N4BP2L1 CCL3L1 CARD16 WHR1 CSRNP1 CHMP5

Column: pone.0159329.s003.xlsx-Cluster_1_2609_downregulated_ge-Unnamed_13
Caption: Expression values of all downregulated genes. (control vs. LPS, t-test, adjusted p-value <0.05, Benjamini-Hochberg).Values represent mean expression (log2).(XLSX)  Click here for additional data file
Genes (2316): CELSR3 NAA38 HCAR2 PNPLA2 APPL2 ANKHD1 PSMG1 NEK6 ZNF362 PNMA1 FDX2 IPO13 DPH2 TCF12 DUSP7 ZNF485 CHEK2 NUCKS1 TIMM13 PDK1 TFB1M MYBBP1A MTMR10 TPM1 KNSTRN CCDC28A CDC40 PLCD1 DDX55 ZNF263 JMY ZNF674 CCDC88A TRAK1 DDIT3 PLK1 GAPDH ADORA2B MRM1 PCYT2 SRPK2 PDPK1 POR ATPAF2 ZNF668 PPIL4 PHETA1 ALPK3 CLTC SERPINF2 TRAF5 PIK3R2 TRPM7 THRA PIAS1 RAB20 PRC1 HSPA14 PDHB PMPCA PRMT1 MED18 ERI3 PPM1M ORC5 ERLIN1 ISCA1 TRIM32 TBC1D14 IPO9 TTYH3 OLFML2B CTNS SLC12A4 TAF6 ABHD4 TRIM8 PIK3C2A PTGES2 TLE3 NRROS HTRA4 HSD3B7 AFF1 SLC35D4 ZDHHC8 BLOC1S2 GPRASP2 TOLLIP ZNF675 DARS2 ANKRD9 PSMG3 DCLRE1B FHIT LIMA1 GTF2IRD1 PPIP5K1 ZNF749 HHAT RMND5A GALNT2 LARS2 KRI1 ODC1 NPAT CD2BP2 TRAK2 AAK1 CEP57L1 PCNT ACACA LRRFIP1 PLCG2 CTCF TP53I13 MAP3K3 PPP2R5D AP1AR TIGAR EIF2B3 UBR3 CITED2 C2CD2L FBXO9 DDX10 APH1B SCAF11 SIRT2 FKBP4 NLRC4 ZNF738 GTF2F2 SPNS1 GFOD1 IFNGR1 GATAD2B PPP1R3E VLDLR CSF2RA ZNF576 ALKBH5 IPO8 RALGDS LRRC37A ZYX DDX18 ATG4A ZBTB9 CXXC5 RGPD3 PGK2 SET SOS2 GATAD2A FAF1 RMDN3 SLC25A17 KLHL6 MXD4 NFATC3 MEF2D URB1 FAR1 SLC26A6 TMEM184B IMPDH2 PRADC1 TMEM102 SLC25A16 CCDC43 IQGAP3 PINK1 TBC1D10C UBR7 KDM2B RTL8B ZNF318 ERI2 FABP3 VWF FERMT3 SLC16A10 STX7 PGRMC1 ANO10 CWC22 RECQL4 SNX29 ZNF681 SHQ1 MAN2A1 C3orf18 PPM1G XPO1 ANAPC4 DENND1B DCSTAMP ZNF638 YEATS4 OTUD6B UBQLN1 TAOK1 ERICH1 ANAPC13 ST3GAL5 MR1 PLIN2 NUP43 ARMC6 UBXN7 EVI5 ZDHHC21 PRR3 IMMT TMEM86A PBX3 USP49 COMMD10 BIRC6 MIS18BP1 RAB5IF MROH1 CMIP GPATCH4 RASGEF1A GLB1L ATF1 ARAP1 LIMS1 VPS37B CNN2 LMAN2L CDK20 RNF113A TBCCD1 IL36B KLC4 STX6 ATPSCKMT COL4A2 USP36 DDIAS RIOX1 DNAJC14 LSG1 SCAMP4 C14orf119 GCC2 ACO1 CFDP1 POFUT3 ACOX1 SLC25A29 SLC71A2 FZD7 ATP7A OAT NUDT15 MKNK1 TRIM65 ZNF17 NFIL3 FDX1 ZFP91 MAN1A2 UBL4A PFKFB2 RMDN1 SLC22A15 RAP1GDS1 MKKS CCDC61 GALNT10 USP46 NCKAP1L MIMS2 SLC25A36 CPD ZNF14 MIDN DNMT3A PTPRE TTC3 RUVBL1 ASB7 PHF14 PPME1 GK PPARGC1B IRF2BPL NUP85 FBXW11 MTMR3 C8orf33 GDF11 CARNMT1 ASF1B PRAG1 GFM1 MAZ SORBS1 COQ3 HIC1 MBNL2 DOCK11 APBB1IP ENG CHKA MAP3K2 FLVCR2 SDSL FANCC ARHGAP18 GXYLT1 AHCYL1 DUSP23 AKAP11 SPI1 MDC1 ETF1 FAM168B RENBP ABCG1 HBS1L KDM3A TYMS TMEM134 SOAT1 SLA ATAD2 ZNF322 TRIM33 TAF3 IARS1 TMEM53 SMYD4 TPD52L1 TRPV4 KAT6B DOCK7 SNAPC1 SSH3 REEP4 PREPL ANP32B CIAO2A ADAMTS15 HNRNPH3 OSTM1 AIRIM RGS12 GET1 SLC25A32 EPN2 MRPL19 FAM131A VPS8 EDARADD SLC35C1 PTDSS1 UBAC1 SERPINH1 DTWD1 SLC5A10 FBXO8 TNFRSF12A TYW1 ELP2 ZBTB47 PI4KB ZNF585B ABHD6 PUS1 CLCN6 PRKACA MIGA2 COA4 EXOC6B LY6G5B KREMEN1 NOP16 DNAAF2 WDSUB1 AKR1E2 ZNF616 CLIP4 CHMP2B CARMIL1 H2AC6 SOX13 MITF LIMS3 PPP1R12A PREP ZNF16 B3GAT3 MAEA NPRL3 GPRIN3 PGPEP1 NUDCD3 NOL4L ZNF225 PDGFRB MAT2A HMG20B SNAPC2 SNU13 ITPKB ZNF439 QSER1 OSBPL8 VARS1 CAMK1 SPRYD7 ZNF232 ANKMY1 LAPTM4A YTHDC2 BLOC1S6 PHF20 SNX30 HECTD3 NACC1 FAM156B RGCC CDKN2C DAB2 SEL1L C1orf35 CDK5RAP2 H2BC21 BCL9 LACTB2 SORL1 CAMSAP1 SNAPC3 MIEF2 ADCK1 SLC35A1 ZNF696 HOOK3 TANGO6 UBXN8 BLVRB CD151 HEATR5A CARD14 MDN1 TTC5 CRTC1 GARRE1 TUT7 SPTBN4 ADAM10 LYRM2 MARS2 SLC23A2 ERF R3HDM1 TOB1 PAPLN MRPS35 MRTFB KAT8 DPM1 TRIP11 ATP6V0C IL1RAP CBR4 COA7 NAB2 EPRS1 SAFB2 MMGT1 ALG9 PRPSAP2 GEMIN6 HMCES MRS2 PGBD4 ATP6V0A1 ARL4D REPS1 HEXIM2 USB1 OXSM ARID4A CHD9 ALG3 TRMT2A KIF1C MID1IP1 GATB TEX10 ADIPOR2 TMEM218 POLRMT KMT2C PPP2R3A PARS2 KANSL1 SFT2D3 GALNT11 GNL1 PIGM SPINT1 ADH5 TNS3 SLC7A7 SPIRE1 PLEKHB2 MGAT5 MTCL2 CYB5R1 ZDHHC7 FDXACB1 USP5 LDLRAP1 ARG2 HSPD1 LEO1 AP2A2 PLXNA2 SLC2A8 AHI1 POLR2G SYNRG ZMPSTE24 CPSF2 IQCE ZBED8L MBP RAD17 STX3 PCCA ALKBH8 CALML4 TRMT1 MINDY2 NCAPD2 ZXDC TUBGCP4 PLEKHM1 ALS2 UBXN2B CNTF RIOX2 UCHL3 KATNIP CCNB1IP1 ABHD16A XPO7 STRBP FDFT1 MYO6 EIF4B HPGD ZMIZ1 BLTP2 NPC1 HENMT1 HAL ZNF714 MRNIP HACD2 WDR3 SMARCA2 ZNF304 NVL EMC1 ATP6V1A EMSY YLPM1 RRAGD TMED1 EIF4EBP2 COG6 ALAD TEX2 TTC1 ACTR5 FOXO4 SLC9A7 MRPS5 ARL2 WDR53 PCDHGC3 SOCS5 DNAJC16 LYSET C2CD3 SPG21 OGG1 RCOR1 CHMP1B TNRC6C DHCR7 NRIP3 CCDC86 SLC66A1 RHBDD2 ZNF622 TBC1D5 ZNF182 SECISBP2L CCT5 LBR LSM12 CALCOCO1 FAM111B PLXDC2 TRAPPC11 DIAPH1 TM6SF1 TUBGCP3 SH3BP5L PAPSS1 ACYP1 RFX2 PCYOX1 ZNF846 ZKSCAN4 PDK4 WBP1L MYSM1 SCML1 PHKB RALGAPA2 NOXA1 SBNO1 ARHGEF18 SLC4A2 AGL SPATA33 NAA50 GK3 SKIL SLC35E4 MIF4GD DOCK3 WAS RETREG1 HSP90AB1 ANKS1A BCCIP EZH1 ACOT4 METTL16 MGA NLK ALG14 ZBTB25 B3GLCT NPL DCAF1 TMEM138 FOXN3 FARP1 BRIX1 SURF6 ZMYND8 ANXA11 THUMPD2 CMC4 RPF2 ZSWIM7 RANBP2 PIP4K2C SIGMAR1 CUL2 BRCC3 SLC11A1 QPCTL ZNF786 MED1 C12orf43 KLHDC10 ACAD8 FARSB CREB3L4 ARHGAP19 MTERF1 ZNF511 CALM2 XRCC1 LRRC8A ZNF226 BCKDHA COMMD5 MRPL35 MRM2 FGD5 ZNF473 COX11 RILPL1 PRDM15 FADS1 RREB1 EMC3 CLCN4 PPP2R1B MAPKAPK3 MRPS25 SLC26A11 BLOC1S5 TPST2 ABLIM3 RELT TNFSF14 PTER VPS45 KLF11 THAP4 PITHD1 CD164 ZNF34 LSMEM2 ARHGAP30 SLC25A5 CDK4 CCNT1 RAB6A PDLIM1 NUDT9 PLA2G15 TBCK SLC25A46 ZNF562 PRKAR2A AKIRIN2 WWTR1 RSAD1 JUND VPS26B BTBD7 ZNF77 SLC6A6 SAE1 ESYT1 ACTN4 PDXK CYP2U1 LARP1 ERI1 SLC47A1 PTCD3 MGME1 HAPSTR1 SGO2 ALDH1B1 SLCO2B1 ATP6V0D1 EIF4A3 ZNF331 FLVCR1 SIK2 INTS7 PHACTR1 ATG2A UHMK1 ZBTB40 UBE2K DDX41 EHD2 DNAJC2 DCAF8 CLN6 TMEM158 SLC35B4 TMT1B FAM199X MYADM PTPN6 RFC3 BNIP3L ATF3 RCC1 ABHD2 SLAMF8 TOPBP1 KCTD9 HHEX RGL4 ANP32A TBC1D20 CRTC3 ZSCAN21 CSTF1 ADCK2 CENPW SRCIN1 DENND2D ZNF440 CRCP CYRIB ZNF2 ATRN SLC25A44 TAOK3 VEGFB HPF1 MARVELD1 G6PD CASP9 ATP6V1C1 ZNF296 RRS1 SELENON TIMM21 RASSF7 HELQ MICAL1 STIM2 HNRNPF HINFP RPA1 PDCD6IP RYK PALB2 KIAA0232 KIF2C SGSM2 MNMIP1 BTBD8 ARL4A ACAP2 MBTD1 TMEM184C DHFR2 ZBTB3 THAP8 SESN1 S1PR4 SLC35E1 ACIN1 FANCM DCAF13 PPP1R10 NUP58 KCTD7 CAT NDUFS8 SLC31A1 REXO2 UBAP1 HINT3 FIRRM RASA3 CAMK2G GPBAR1 TRUB2 SPN PLA2G12A PDCD11 SLC38A9 PPP1R37 PRKD3 CMSS1 ZYG11B CNOT7 TCEAL3 CTC1 ZNF28 CORO1B FABP4 MTNAP1 CEBPA DECR1 RIOK3 ITPK1 SLF2 GGA2 VPS18 SCFD2 POC5 KMT5B TXN2 SREBF1 SERINC2 HPS1 ZNF141 ZNF644 TMEM86B RNF111 RPRD2 NCKAP5L DNASE1L1 PSME4 MFNG RPS6KA1 ABL2 MIMS1 MAP7D3 LDAH BEND3 LONRF3 FAM156A NIBAN2 APOBR MIPEP ZMAT5 GPATCH11 TRIM23 EGR1 KCNAB2 AGO4 PRUNE1 UBA2 ABHD5 PEX19 FBXO22 SQSTM1 RNF168 ZBTB4 MRPL2 PSEN2 UBE2G1 PAQR5 PNPO CARS2 CDC23 IKZF5 TMEM79 APMAP HECTD1 EEF1E1 GFM2 HS1BP3 CCDC125 KLHDC8B SSU72 MKRN2 RAI14 DDX19B FAM219B TFB2M UBASH3B RPS6KA4 PPP1R21 FAM174C CEP97 ERC1 GLIPR2 LIMK1 MAST2 FAH HES2 GUF1 MTPAP C3orf62 PMM1 DDX46 SLC10A3 GRAMD4 ASTE1 KBTBD8 AURKA MTRES1 PPP6R3 PPIH CAMK2D CLCN7 ALDH3B2 WDPCP UTP20 KIAA0586 TARBP2 SLC16A3 UBR5 GPR34 TCEAL4 ZNF480 PTPDC1 KCTD20 PFKFB4 MYG1 TRMT6 OSGEP CRYBG3 TIGD2 ZNF221 MPPE1 CBLB ZFYVE19 ZNF227 CEPT1 PRKAG3 SARNP NAPRT SLC12A6 BBS10 MPC2 EIF2AK3 CCDC18 CALHM2 ZNF597 UPF2 ZNF441 DENR CEP44 UCN2 NUP155 STIL SNRNP48 SH3BP5 ERMP1 ZNF565 SRSF1 ACVR1 HPCAL1 SLC1A4 TNFRSF21 PDXP BMP2K COX18 OGFOD1 SLC9D1 GTF2H2 ASAH1 TACC1 SDC3 TIGD6 CEP20 SLC35G2 SETD7 RPP25 ZCCHC4 SNRNP25 SOX15 BRCA1 PPFIA1 MTMR6 DEF8 SLC38A6 ATP6V1D CCDC112 PXK AP2A1 ZDHHC20 INCENP JOSD1 TLR5 ADAM9 PDXDC1 STARD7 TCAIM MTREX CSF1R TDRD9 RCL1 SHPK SHTN1 SLIT3 ZNF594 TMEM33 PRKCH ZZZ3 ITGAX MAP7 RAB11FIP1 TMC6 MTR ZNF589 TSN CAB39L WDR43 GSN CEP170 NARS1 HARBI1 DR1 AKAP1 MYO5A PGM2 AMFR KCNC4 CHML GRK2 HDAC5 FAM184B ZBTB24 KCNC3 TBL1XR1 TSTD2 RNLS DHDDS MCM8 SMG8 APTX HMBOX1 NDST1 CCT3 LSM4 POLR3H MED20 SACK1G SIRT7 TMEM164 MITD1 RNF7 HMMR CEP85 CFAP97 CYP27A1 ZNF35 ZNF765 ZNF584 GTF2H1 DLAT NEU1 PTPN18 XPO4 BDP1 BRWD1 SIRAL1 EGR3 ZNF281 CENPV POLA1 AP1S1 GAPVD1 HADHA DHX9 CABYR ZNF558 NCBP2 RDH11 UTP4 HYAL2 MIEF1 BTBD6 DMAC2 ABHD12 UCP2 SOCS4 SNX14 PHLDA3 RHOQ HNRNPL PRICKLE3 TYW2 BCAT2 STIM1 TMEM70 CYFIP1 UST SPRING1 PLIN3 ANKRD17 ESYT2 PKD2L2 ULBP2 ZNF217 SDR39U1 GATD3 TAF2 SNUPN AP4E1 OTULINL TGFBR1 MOAP1 HEATR3 ZNF789 IRF2BP2 VAT1 HSPA2 POLR1E VAPA PHF8 ST3GAL6 RETREG2 CSRP1 TRAM2 FAM168A CHST14 CNOT1 GLG1 HS2ST1 IRS2 SPOCD1 GNL2 TMEM163 DCTPP1 CXXC1 KCNRG SPRED2 FNIP1 CCDC106 NCEH1 CDC42EP3 TESK2 RBFA ZNF528 IKZF2 DTYMK GSTCD ITPRIP VKORC1L1 MOCS3 MIDEAS CLTA PAK1IP1 PHB1 POLR1G LRRC58 RCC2 PLBD2 SH3TC1 PIAS2 AMDHD2 ARID3B SLC45A3 KCTD2 SLC37A2 UMODL1 RSL24D1 PPIG ACOT2 ALDH3A2 HAUS6 TIPE2 TSPAN17 ZNF219 TRIM35 DUSP14 ESF1 ZNF571 GLMP TRPV1 ABCC4 TNFSF15 DERA ZNF10 RFT1 GOLGA7B ZFYVE26 KICS2 CD36 SMARCC1 PLEKHO2 HSPA9 CKAP2L METAP1 RB1CC1 PPARG HTT FABP5 ANKRD27 DAGLA SC5D NDUFAF7 MEX3D ACVR2B VKORC1 RFX1 MRAS CCSAP SF1 PIP4K2A ZNF69 ALDH3B1 ZFYVE16 BICD2 IFI30 GDPGP1 CTDSP1 TRIO LRRC37A3 ACER3 MAD1L1 UBE2W TSPYL2 MACROH2A1 LMNA GDE1 SHANK3 ANKRD13D RRM2 SLC35F6 ULBP1 AVPI1 ZNF768 SETD3 CDIPT ZBTB7C RXRA SLC12A8 DIXDC1 CACYBP RNMT LCORL MLX ZBTB21 SERGEF TBC1D25 JKAMP FILIP1L BCAS2 PI4KA TMEM150A PICK1 SPOPL COLEC12 TRIAP1 ARL15 ARHGAP5 LEPR TRIM9 DPH6 PTCD2 SLC17A5 TUBGCP5 MRPL37 POLE3 CENPE LRRC25 ARRDC2 HIP1 ADCY1 SMC1B DESI2 ZNF407 FRAT2 GAS2L3 WDR62 WDR89 TASOR CCNH CERK CRY1 SERTAD3 FTO TMEM131L S100A16 MYBPC3 IRAK1 PNPLA6 CFAP68 RMDN2 PITPNM1 HAT1 MPV17L2 LYAR GABARAPL1 BNIP2 PDCL3 COG8 FOXK1 ZNF468 NMNAT1 ZNF740 RNF40 STIP1 SEC22C RNFT1 TULP4 NUP133 WASHC5 DNAAF10 ZFP69 TBC1D9B M6PR RRN3 KLHL11 PBRM1 ID3 H2AJ USP37 LTBP3 CEP76 ELP3 PGP RAPGEF3 MTPN ZNF184 ATP9B MTHFS BRPF1 MRPL34 GIPR CKS2 MEPCE SFXN3 UGGT2 NNAT RAB4A PTPN11 FADS3 UTP15 NDC1 DNM2 TSC1 MARF1 BPNT1 TIMM44 GASK1B CAD ARL11 NMD3 ZBTB14 ZRANB1 NDRG3 MTMR2 TCEAL5 NDUFS3 EIF3A SFXN4 PHTF2 RASSF1 USP38 EVI2B TRPV2 RASAL2 PURB SLTM TLR6 DDX28 DOLPP1 STRN GGA1 MFSD11 AGPAT5 DNAJB14 MOSPD2 QTRT2 TAF4 SLC3A1 ACOT8 CASP8AP2 ATG4B SLC38A12 TCF3 DNAL1 ABCD3 FBXO33 ME1 DNAAF4 ZNF823 ZBTB7B INTS10 MCOLN3 CD9 ST14 CLCN3 C5AR1 ZNF420 ABCG2 SMARCAD1 FCHO2 LAMTOR1 FAM53C SNX5 VDR IFT172 NPM3 DHX33 FLI1 PSTK RHOBTB2 SNAPC5 ZNF646 KPNA2 SLC35E3 PRORP ZNF317 TOMM40L URB2 TCHP LONP1 BMS1 TOP2A ANGEL1 PRKDC DHX40 LYRM7 DEPDC5 LUC7L2 VPS50 ZNF445 UFSP2 AAMP H4C16 SOWAHD UTP18 ABCE1 POT1 PLEK2 GPAM ZNF430 ENO2 DCLRE1A ELP4 ZSCAN12 DVL2 MLLT1 CCDC9B GNPDA1 ZNF763 SIPA1L2 CCPG1 PPP3R1 GNAZ BCKDK TMEM181 ST13 PPP1R9B RPP40 NR4A2 RANBP6 FAHD1 APOOL HSPE1 EEPD1 METTL25 IMPDH1 SLC38A7 PES1 DDAH2 ATG4C SPIN1 TOP6BL ITGAD PPFIBP1 CDK18 MYO1F ILF3 WIPI2 MTX3 MGAT1 CRTAM ESRRA TOMM40 TSEN2 TCTA SNRNP40 IARS2 RHOD RFWD3 ZFAND1 CDCA5 UBALD1 RRP1 SERAC1 SLC2A13 UAP1L1 PIGW CEP95 CNPPD1 ADNP ZNF117 JMJD1C LACC1 HMGCR FGD4 SLC18A2 SMIM8 CENPL SEPSECS ABHD15 FPGT UPF3A PCSK6 SLAIN2 KLHL2 GNAQ NOAZFP TDP1 TFRC LRP1 EPAS1 AOX1 CMAS MAPRE2 RGS2 FNTB PPP4R3B ZNF81 MCOLN1 STAM YTHDF3 NAGPA UBE2R2 ATG14 NTAQ1 SPDYA ARV1 LRPPRC CCR1 DOP1B THAP12 HOMER1 CORO2A KDM3B CCDC51 BBS2 KLF13 SPAST CAMKK1 PPAT CCNB2 PPP1R12B RRP1B ALKBH4 SLC16A6 ZNF57 GPSM2 ATP11A SMPD1 ZNF845 MLLT10 CEMP1 PGD SHLD1 RWDD2B CDK19 KIAA1143 NR3C2 APC GZF1 THOC6 HAUS7 ILRUN PPM1D PRDM10 PER1 C2CD2 RANBP10 PHF23 ARMC1 CCDC137 CCAR1 ZNF701 ABCB7 YPEL4 EFHD2 BAZ2B KLF10 ARHGEF7 MRRF FCHO1 PPARD ANXA1 PCM1 FBXL20 THBD MPV17 CHD4 PRPF8 ZDHHC23 CYP1A1 SPICE1 NUFIP1 ICMT SLC4A8 HGFAC ARHGAP17 DLGAP2 CNST TRIM4 ATXN3 ARFGEF1 PHF6 RNF6 RARA SWAP70 TRAPPC2L RIOK2 CA2 SGK1 HEMK1 KIFC1 ZCCHC17 CEP250 FASTKD2 STAU2 TRAP1 KCNMB3 SBF2 DPY19L3 ZNF549 CCDC66 NEK1 THOC1 PUM2 SLC8B1 AGGF1 TXNDC16 SNX33 TBCEL SETDB2 TCEAL1 NR2C2 MTHFD1L PDP2 SNX13 STK38L TANGO2 ZNF813 ZNF564 FTSJ3 HK1 UQCC3 SLC45A4 ALOX5 SLC19A1 BHLHE41 TRUB1 ANKRD29 TRIT1 TGFBR2 JDP2 FBXW8 EP300 TARS2 JRK ZNF697 PPP1R14B MXI1 ZDHHC19 ZNF229 CPSF4 MAPKAP1 SUMO3 NEMF EBP FAM13A POP1 EIF2S3 ZZEF1 COL15A1 CABLES1 HPS5 TTLL12 BORA CENPF ZDHHC12 NPM1 CLIP1 ZKSCAN3 ARHGAP26 ANKRD6 UBTF TANC2 HPS3 TXNIP TK2 TOM1L2 MAPK14 PIP4K2B BORCS6 TPX2 HIRIP3 MRPS23 DBR1 LRFN4 CUL3 NCKIPSD ADO VAV3 SLC68A1 TMEM273 PFAS IL17RA RRAGB UTP11 ELK1 ZFTRAF1 ABHD10 TTC13 LNX2 BPNT2 ZBTB7A USP3 H2AZ2 FGD6 FLCN PPP6R1 VASH1 MTFR2 SERINC5 SEC11A ZBTB1 TMEM101 VPS33A KIAA0930 HACL2 NCLN PLPP6 TWSG1 KIAA1328 CYP2R1 ZNF155 THEM6 SLBP BAIAP2 TRIM52 TTC19 NGRN SKI ACTR8 MRTO4 FASTKD1 ORAI3 MACF1 HMGXB3 PACS2 DFFA ESCO1 KLHL18 DBNDD2 CAMTA1 TMBIM1 IPMK COPRS IQSEC1 FRRS1 EFNA4 DNAAF11 POLR3B LFNG OTUD1 NAA40 PRMT5 MOB3A IKBIP CLMN CNNM4 CDC42BPB SEMA6B KLHL15 SF3B1 IPO11 LSM14B ANKDD1A PPP2R5A HLTF ZNF852 CREB5 LPCAT3 NTMT1 YWHAG PKNOX1 PCARE MYO9A CAPN7 NRBF2 ZNF324B NUBPL CHM BTBD1 GNB1L UBE4A NAGLU TMEM192 ASH1L ZNF780A KATNAL1 ACSS2 SRPK1 LAPTM5 FAM151B GRK6 RAD50 FERRY3 PFDN2 PPRC1 IRGQ ZNF169 GBE1 SLC25A19 ELP5 NFRKB ZNF770 SPTY2D1 MNT SLC9A1 HAVCR1 TGFBRAP1 USP2 HADHB EPB41L1 POLM DOCK2 GLRX2 GPN3 AFMID PIP4P1 ENOSF1 R3HCC1L MTHFD1 ZNF836 PIK3R4 ANKRD50 SLC36A1 GHDC SCG5 WDR6 TMEM209 NOL8 UBE4B SLC20A1 INTS6 OPA3 SUMF1 GSR IMP3 ARHGAP12 NCOR1 DUS2 USP31 USP22 PCF11 APEX1 UPRT GPATCH2L TXNRD2 AHCTF1 TBC1D22A RCCD1 DOK2 WDR37 CLDN12 F11R TIMP4 IFRD2 HSPA4 ECT2 FBXO28 ARFGEF2 STX10 KLHL24 MPDU1 HCFC1R1 ZNF516 UBQLN4 HILPDA ARHGAP6 COMMD9 DOCK5 DNAAF9 ING1 DYNLL1 RPP30 ZNF235 BRAT1 PHYH RRP15 SKAP2 WRAP53 SLC3A2 WDR81 ZFAND6 OPN3 MAPK1 NFS1 CEP162 TMEM170B ZKSCAN5 TWF2 PA2G4 PPM1B RNF187 PPP1R3B SLC27A1 ZBTB34 ULK3 INKA2 CELF6 DAAM1 AKTIP GLOD4 OSBPL3 VWA5A USP21 RNF5 CD180 TUT4 CSTF2 EGR2 PPIP5K2 ZNF761 KLHDC3 FHL1 DUSP3 ZNF654 RAP2B TCERG1 CELA2B FAM89A TAF9B PHF13 RNF26 BRF2 PER2 TM4SF19 KRT79 NOPCHAP1 NEIL1 TAF1L KIF13A DMXL2 COPS7B PGS1 SLC8A1 KIF16B CD300LB SH3BP4 RASA1 KIF23 ZNF592 CLCN5 ANAPC7 IVD MAP1LC3B TPRG1L PPIF TBC1D32 NEU3 FIG4 DMXL1 NUP210 MAP1LC3B2 FAM50A OSBPL11 SCAP MCRIP2 WDR77 RNF20 FKBP1A CEP55 MPZ PRMT6 CARS1 FAM13B SHB FOXN2 NSF H4C8 APEX2 TNNI3K CD300C C15orf62 PHF20L1 CEP68 FCHSD1 MEGF9 LCLAT1 PIK3C3 ELOC ITPR1 CLN8 ZMYM2 PYGB DENND4C UBE2C FLNB HEXIM1 ZNF850 NIPBL ASXL2 XRCC4 STEEP1 DNAJC9 FBXO10 ARMC7 GBA1 ST6GALNAC6 NHSL1 AGPS PLPBP ANO8 MTCH2 KNOP1 CSF2RB EHHADH SLC12A2 JHY USF2 NXT1 HMG20A GOT1 MED21 EIF4E NR2C1 TMEM141 GRB2 CALU USP8 WDR36 ALDH4A1 ZNF808 PCGF1 TBC1D15 CABP7 RPE CRK BKGD RBM15 ALMS1 GCNT1 MTIF2 VPS4B ZNF780B ATG2B ATG16L2 TP53BP1 EARS2 CERT1 NRP1 SS18L1 BCS1L CCDC186 COMMD2 CD109 MBD4 PACC1 GDAP1 TIMM8B KIDINS220 CSF1 KLF16 CHLSN RACGAP1 DAGLB ZNF566 ZFAND5 ATXN2 ZCCHC14 POLR2I FCF1 ZNF205 CDC20 SLU7 CCNG2 TMEM91 NEIL2 EDEM3 ZNF609 SLC29A3 COX7A2L DOK3 IGF2R WDFY4 TAF1 GNL3L TIMM8A SLC27A4 E2F6 ZNF821 CSGALNACT2 ATOSB HERC3 ERLIN2 IDH1 METTL13 LRRC8B ENOPH1 BIRC5 ATP6V1G1 PIK3CG ZNF585A UBTD1 SLC25A51 SPDL1 MRPS16 FARSA JUN CBL ZHX3 FGFRL1 MAP4K3 GCHFR TUBG1 SOX4 ZNF106 LPCAT2 NR1D1 FAN1 TRIM37 CPNE2 ACOT1 NPFF SLC2A3 LIN7C MTHFR ERCC8 ZBTB48 CNTROB ST6GALNAC4 ITGB1 ERCC5 TBC1D2 GTF2H2C YARS1 GNPTAB ANLN GLCE SSH2 RABEPK SLC60A2 ZNF569 SEC62 SELPLG HAVCR2 RAB3D RRP9 ENO1 ZNF134 ARL6IP5 PHKG2 SUFU TCTN2 CNBP ATP13A3 SLC61A1 KCNK6 PHF7 PER3 PAQR4 MRAP FKBP15 VPS41 USF3 MMS19 DCBLD2 ASB13 DOK1 MOSPD1 LGALS3 ZNF438 NUDT21 BYSL ZNF680 CLN3 ZNF527 RAPGEF1 WDR12 ENO3 LPL CEP192 RAB42 RAB3IL1 CTAGE1 NOP56 DISP1 TRMT61B WDR44 NCAPG GCLC KCNK13 NKRF PLAU DSTYK SLC25A52 DPP8 TRAPPC8 ITGA7 RSBN1 NATD1 POP5 DNAH17 HES1 VPS11 CCDC91 CHD1 RNGTT ANKRD13C SETD1A RUBCNL VIPAS39 PRPF38B PIKFYVE CORO1C DNAJA3 DUSP28 MTMR4 HMBS CHD7 B9D2 DDX31 OTUB2 LMTK2 DDI2 EXOC4 PAFAH2 POLR1A COLGALT1 TCEAL6 NIF3L1 ESRP2 NSMAF SLC9A6 PWP2 NANP MED27 NR1D2 LRRC37A2 NAPEPLD HAUS8 MFSD6 GTF3C2 MRPL30 GIT2 ECE2 MAN1A1 RRAS ZNF563 ERCC4 TBC1D7 ABCC3 GTF2H4 AKT1S1 PYGL HNRNPH1

Column: pone.0159329.s001.docx-0-Gene
Caption: biogenesis in eukaryotes, basal transcription factors, ubiquitin-mediated proteolysis and PPAR signaling pathway (Table 3, **S1 Table**)  Top 100 down-regulated genes (control vs. LPS, t-test, adjusted p-value <0.05, Benjamini-Hochberg).Values represent mean expression (log2).(DOCX)  Click here for additional data file
Genes (40): AKAP1 SPTBN4 GAS2L3 UCN2 SEMA6B ADAMTS15 TMEM163 HPGD OLFML2B GASK1B PRKAG3 PDGFRB CYP1A1 PCARE SCG5 VWF ZNF589 COL4A2 ABCG1 ST6GALNAC4 SLIT3 TMT1B ARHGAP6 GFOD1 TBC1D2 KRT79 UBASH3B CEP55 HAVCR1 EEPD1 SHANK3 CORO2A SLC29A3 ADCY1 CRTAM TTYH3 KCNAB2 IQGAP3 PCSK6 HES2

Column: pone.0159329.s001.docx-0-Gene_1
Genes (45): NCEH1 TXNIP PLA2G15 RRM2 CLMN AURKA TNFSF15 GPR34 PAQR5 LRRC25 CD180 PIK3CG S100A16 TMEM273 CABLES1 ANKRD29 RAB3IL1 RAB3D HAL KIF16B HSD3B7 FGD4 PLIN2 ZMIZ1 MOSPD1 LDLRAP1 UMODL1 PPARGC1B PFKFB2 HIC1 AOX1 SHB COL15A1 EPB41L1 RHOBTB2 FABP3 GPRIN3 TPD52L1 THBD THRA CLCN4 CIPC CD36 TOP2A DOCK3
